Paper: PMC6235799
Gene lists read by software from the paper's tables and supplementary files (Rummagene). Names were converted to human gene symbols, whatever the organism studied; row order is not kept.

Column: WJG-24-4738.nxml--CXC_ligand
Caption: where the L stands for “ligand” and the x corresponds to a number (Table **2**)  The CXC chemokines and their receptorsCXCL1CXCL2CXCL3CXCL4CXCL5CXCL6CXCL7CXCL8CXCL9CXCL10CXCL11CXCL12CXCL13CXCL16CXCL17
Genes (15): CXCL1, CXCL10, CXCL11, CXCL12, CXCL13, CXCL16, CXCL17, CXCL2, CXCL3, CXCL5, CXCL6, CXCL8, CXCL9, PF4, PPBP
